Source: Rummagene, which extracts columns of genes from supplementary tables. Genes are given as human symbols even where the study used another organism, and not in the table's order.

Genes (19): LCN1, CST4, AZGP1, CLU, PIGR, ZG16B, CST1, LPO, LACRT, LTF, PIP, SCGB2A1, LYZ, PRR4, SCGB1D1, SLPI, DMBT1, B2M, OPRPN
Column: ALL-73-1541-s002.xlsx-TableS2-Gene_names
Caption: of samples in at least one group, 22 different proteins were further analyzed (Table **S1**)  Click here for additional data file

Paper: PMC6033167
